Source: Rummagene, which extracts columns of genes from supplementary tables. Genes are given as human symbols even where the study used another organism, and not in the table's order.

Genes (144): ACAT2 ACTA2 ACTG2 ADGRD1 AGT AGTR1 ALPL ANGPT4 APOD ATF3 AXIN2 B4GALNT2 B4GALT7 C5AR2 CALU CAVIN2 CCDC3 CD68 CFD CHRDL1 CHST1 CKAP4 CLDN10 CLDN11 CLDN5 COL13A1 COL1A1 COL26A1 COL6A3 COPZ2 CREG1 CSDC2 CTPS1 CXCR4 CYP39A1 DAPL1 DNAJC10 DUSP1 EFEMP1 EFNA1 EGR1 EMP3 F5 FAHD2A FKBP10 FKBP11 FOLH1 GAMT GATM GLTP GM2A HECW1 HSD11B2 IGF2 INHBA ISOC1 JUN KCNB2 KCNE1 KDELR3 KLF15 KLF4 KLF6 KRT7 LAPTM4B LBH LRRC3 MAGED1 MAOB MATN2 MFAP5 MFSD2A MGP MLF1 MLLT11 NAT14 NBL1 NFIB NKIRAS1 NPL NR4A2 NUCB2 OSR2 P2RY14 P3H1 P3H4 PBX3 PCOLCE PCOLCE2 PCP4L1 PHYH PKIB PLOD2 POSTN PPP1R1B PTGDS PTHLH PXMP2 RCN3 REXO2 RGS1 RIMS1 RPRM S100B SAT1 SCARA5 SCG5 SDC2 SDR16C5 SELENBP1 SERF1A SERPINA1 SLC16A11 SLC1A5 SLC31A2 SLC7A5 SLC7A7 SNAI2 SOD2 SRA1 STEAP1 STEAP2 TAF9 TGFB1I1 TGIF1 TGM2 TIMP2 TLE1 TMEM183A TMEM45A TNC TPM2 TPPP3 TRD TRIB1 TSC22D3 TUBB2B TXNDC5 UBFD1 UCK2 UGGT2 VLDLR VNN1 WNT6
Column: 12864_2016_2513_MOESM1_ESM.xlsx-Tabelle1-Unnamed_3

Genes (20): ADGRD1 ALPL CHST1 CXCR4 DAPL1 INHBA KCNB2 LAPTM4B LRRC8C MAOB MLLT11 NDRG2 NFIB PCOLCE PTHLH SERF1A SLC16A11 SNAI2 TGFB1I1 TGIF1
Column: 12864_2016_2513_MOESM2_ESM.xlsx-SUBCLINCIALVSHEALTHY_20092013di-Unnamed_3

Paper: PMC4785637
